Paper: PMC13612218
Gene lists read by software from the paper's tables and supplementary files (Rummagene). Names were converted to human gene symbols, whatever the organism studied; row order is not kept.

Column: 41375_2026_3088_MOESM1_ESM.docx-0-ASXL1
Genes (6): ETV6 CHEK2 TP53 KDM6A NRAS SF3B1

Column: 41375_2026_3088_MOESM1_ESM.docx-0-ATM
Genes (6): SH2B3 KIT CSF3R EZH2 PDS5B U2AF1

Column: 41375_2026_3088_MOESM1_ESM.docx-0-ATRX
Genes (6): SMC1A PHF6 CUX1 WT1 FLT3 KMT2A

Column: 41375_2026_3088_MOESM1_ESM.docx-0-BCOR
Genes (6): DDX41 ZRSR2 PTEN GATA2 KRAS SMC3

Column: 41375_2026_3088_MOESM1_ESM.docx-0-BCORL1
Genes (5): DNMT3A IDH1 SRSF2 PTPN11 MPL

Column: 41375_2026_3088_MOESM1_ESM.docx-0-CBL
Genes (5): SUZ12 IKZF1 NFE2 RUNX1 EED
